Paper: PMC10988314
Source: Rummagene, which extracts columns of genes from supplementary tables. Genes are given as human symbols even where the study used another organism, and not in the table's order.

Column: jcav15p2678s1.pdf-0-PIK3_1
Genes (14): C3 C5 C5AR1 CD1D CR1 CYRIB DEK FGA FGB FGG PLK3 PSG5 TTR VWF

Column: jcav15p2678s1.pdf-0-SYK
Genes (9): ACTN4 ACTR3 GP1BA HDAC1 HDAC2 ITGAM MSN PLCG2 VDAC1

Column: jcav15p2678s1.pdf-0-HDA
Genes (11): C2 C3 C4A C5 C6 C7 C9 FPR2 G0S2 KRIT1 OCA2

Column: jcav15p2678s1.pdf-1-CAPZA_1
Genes (9): KLF2 KRT10 LCP1 LDLR LPAR3 MAPK7 MFN1 MFN2 PRRT2

Column: jcav15p2678s1.pdf-1-LTF
Genes (12): ANXA1 ANXA3 LCN2 LYZ MNDA MOK MYD88 MYH9 NFE2L2 NFIL3 NLRP3 PPIA

Column: jcav15p2678s1.pdf-1-CREB5
Genes (9): CSF3R DYSF FCAR S1PR2 SOCS3 SPP1 STAT3 TIMP1 TLR9

Column: jcav15p2678s1.pdf-1-TECPR_2
Genes (9): CGAS F3 HMGB2 HP1BP3 IL17A KRAS LTB4R STAT1 TPM2
